Paper: PMC6467893 (part 7 of 9)
Gene lists read by software from the paper's tables and supplementary files (Rummagene). Names were converted to human gene symbols, whatever the organism studied; row order is not kept.

Column: 41467_2019_9762_MOESM15_ESM.xlsx-Fig1d-Unnamed_64
Caption: Patient clinical data (deidentified) were provided in the Supplementary Data **1**  Source Data
Genes (24): ATP2C2, CAV2, INPP1, LECT2, MAP1B, MCF2L2, NKTR, PDE1C, PIGP, PPP1R8, PSEN1, PSMA5, PXMP2, RIOK3, SCO1, SLC26A2, SLC2A3, SLIT2, SMC5, ST14, TRIM35, UBE3A, ZCCHC2, ZNF451

Column: 41467_2019_9762_MOESM15_ESM.xlsx-Fig1d-Unnamed_65
Caption: Patient clinical data (deidentified) were provided in the Supplementary Data **1**  Source Data
Genes (25): ATP11B, CLEC3A, CNTN3, EVPLL, FAM120A, HBEGF, INPP5D, KRIT1, LMNB1, MCC, MKRN3, PGAM2, PSMC1, PTAFR, PTGFRN, PXN, RAB28, RHOBTB2, RIPPLY3, SENP6, SHBG, TAGLN, TNFRSF11A, VAMP1, ZNF532

Column: 41467_2019_9762_MOESM15_ESM.xlsx-Fig1d-Unnamed_66
Caption: Patient clinical data (deidentified) were provided in the Supplementary Data **1**  Source Data
Genes (25): ABCD3, ABCD4, CCT6A, CHST4, DUSP1, ELAC1, FBXL4, IRS1, KIAA0232, KIF13B, LGALS9C, LNPEP, MBD2, MEF2C, PDHB, PHKG1, RAN, RAP1GAP, RBM11, SLC2A4, SLC30A4, TEAD4, TECTA, VPS13A, VPS8

Column: 41467_2019_9762_MOESM15_ESM.xlsx-Fig1d-Unnamed_67
Caption: Patient clinical data (deidentified) were provided in the Supplementary Data **1**  Source Data
Genes (22): ACAP2, AGTPBP1, CD36, EBF1, FBXO9, KCNJ13, LOX, MAP3K1, MPHOSPH6, PFKFB4, PMS2, PSD3, PSTPIP2, RAD51B, RAP1A, RFC5, RHCE, SOX15, THY1, TNFRSF1A, WDR1, ZNF407

Column: 41467_2019_9762_MOESM15_ESM.xlsx-Fig1d-Unnamed_68
Caption: Patient clinical data (deidentified) were provided in the Supplementary Data **1**  Source Data
Genes (22): BICD2, CD180, CNDP2, EFNA5, EIF3J, EMC8, HS3ST1, LEPROTL1, MAP2, MOCS2, MOK, PIAS2, PLCD1, POLD2, RFX4, RHD, SLC17A5, SMIM11, TPI1, UBXN7, UPK2, VAMP2

Column: 41467_2019_9762_MOESM15_ESM.xlsx-Fig1d-Unnamed_69
Caption: Patient clinical data (deidentified) were provided in the Supplementary Data **1**  Source Data
Genes (23): CDK20, CDK5, CLDN24, CTDP1, EGR1, FETUB, FGFBP1, JMJD7-PLA2G4B, MSH3, MYO1B, PLXNB1, PPIA, RELCH, RPA2, RPL5, RPL6, SEL1L, SLC39A14, SMAD5, TP53, TUBB3, TULP3, ZBTB16

Column: 41467_2019_9762_MOESM15_ESM.xlsx-Fig1d-Unnamed_70
Caption: Patient clinical data (deidentified) were provided in the Supplementary Data **1**  Source Data
Genes (24): CCDC102B, CDK6, CEMIP2, CFDP1, ETF1, FGF20, FILIP1, KCNJ18, LAMP3, MAN2A1, MIS18A, MYL1, NAIP, POU1F1, PSMA2, RPL11, RPLP0, SNAP23, SOCS6, SORT1, SRSF5, UBE2G1, VWF, ZNF202

Column: 41467_2019_9762_MOESM15_ESM.xlsx-Fig1d-Unnamed_71
Caption: Patient clinical data (deidentified) were provided in the Supplementary Data **1**  Source Data
Genes (22): ADAMDEC1, ALDH1A2, B4GALT6, CFTR, CLIP1, CUL5, F2R, FGF23, KCNMB3, MAP1B, NAB1, NDUFS4, NFAT5, PRKAR2A, PSPH, RBFA, RPS6KA1, SIX1, SLC75A1, TINAG, TRPV1, ZNF658

Column: 41467_2019_9762_MOESM15_ESM.xlsx-Fig1d-Unnamed_72
Caption: Patient clinical data (deidentified) were provided in the Supplementary Data **1**  Source Data
Genes (23): ATXN2, BARX2, CHN2, CNOT7, DDI2, F2RL1, HERC2, MAEA, MCC, MFAP5, NDUFAF4, NUCLEOLIN, PAM, PRKCD, PURB, SLC16A1, SLC66A2, SLC8A3, SPATA31A7, TXNL1, WWP2, YWHAE, ZNF639

Column: 41467_2019_9762_MOESM15_ESM.xlsx-Fig1d-Unnamed_73
Caption: Patient clinical data (deidentified) were provided in the Supplementary Data **1**  Source Data
Genes (23): CCDC68, CHRM2, CYB5R4, F2RL2, FBXO10, LIPG, MEF2C, NDUFA10, PCSK1, PEX5L, PRDM7, PROS1, PURG, RAC1, SDHB, SELPLG, SLC10A1, SNURF, STXBP3, TLR6, USP5, ZNF232, ZPR1

Column: 41467_2019_9762_MOESM15_ESM.xlsx-Fig1d-Unnamed_74
Caption: Patient clinical data (deidentified) were provided in the Supplementary Data **1**  Source Data
Genes (25): AP1S1, DDX19B, DNAJB11, F12, GOLGA6L6, MLF2, MSH3, NDUFB3, NETO1, ONECUT2, OR1A1, OSTF1, PCGF3, PDE4D, PTH1R, RALA, SETD4, SFSWAP, SNAPC1, SRSF4, SYCP1, UBE2J1, USP2, USP8, ZDHHC2

Column: 41467_2019_9762_MOESM15_ESM.xlsx-Fig1d-Unnamed_75
Caption: Patient clinical data (deidentified) were provided in the Supplementary Data **1**  Source Data
Genes (23): ATP8A1, CCNB2, CLCN1, DCUN1D1, FABP6, GABARAPL2, KLRC4, LGSN, MRO, NAIP, NDUFS1, OR1D5, PCSK7, PGGT1B, PSAT1, PTPRG, RP9, SLC25A37, SLC2A5, SNRPF, SPTB, TAF13, VPS4B

Column: 41467_2019_9762_MOESM15_ESM.xlsx-Fig1d-Unnamed_76
Caption: Patient clinical data (deidentified) were provided in the Supplementary Data **1**  Source Data
Genes (21): CLIC6, FAT2, HTR3B, KLHL24, MON1B, NDUFA2, OR1E1, PARD6G, PIK3R1, RAB23, RPA3, SCARA3, SLC28A2, SLC9A1, SPON2, SYT1, TBX15, TGFB3, UBQLN1, YBX3, ZNF516

Column: 41467_2019_9762_MOESM15_ESM.xlsx-Fig1d-Unnamed_77
Caption: Patient clinical data (deidentified) were provided in the Supplementary Data **1**  Source Data
Genes (21): CCPG1, CNDP1, COL1A2, COQ3, CTIF, DYRK4, FBN2, NEU2, NEUROG1, OR1E2, PIGX, RARB, SARAF, SFRP4, SRM, TACC3, TBX5, TCF25, TNFAIP2, TSHB, ZW10

Column: 41467_2019_9762_MOESM15_ESM.xlsx-Fig1d-Unnamed_78
Caption: Patient clinical data (deidentified) were provided in the Supplementary Data **1**  Source Data
Genes (22): CPA1, EXOSC3, FER, FSCN1, GCNT3, GPRC5A, HMGCLL1, KCTD9, MRPL39, NPPC, OR1G1, PHLPP2, PPIC, SERPINB12, SLC30A9, TAF12, TBCCD1, TBX3, TRAF3, TSHZ1, UBE4A, VCAM1

Column: 41467_2019_9762_MOESM15_ESM.xlsx-Fig1d-Unnamed_79
Caption: Patient clinical data (deidentified) were provided in the Supplementary Data **1**  Source Data
Genes (24): ABHD17B, ACAA2, C21orf91, CD163, COPS2, CPA2, EI24, FGF1, HNF1A, OR3A3, ORC2, P3H2, PAM, PHIP, PIWIL2, PPP2CA, ROBO1, SERPINB11, SLC34A2, SP4, TCEA3, TSHR, WNT2B, ZCCHC14

Column: 41467_2019_9762_MOESM15_ESM.xlsx-Fig1d-Unnamed_80
Caption: Patient clinical data (deidentified) were provided in the Supplementary Data **1**  Source Data
Genes (24): ABCF3, AKIRIN2, CD226, CLDN4, CSDE1, DNAJC28, ELOA, ELP3, FEZ1, FGF10, GDF3, GOLM1, GSE1, MXD4, PAX3, PCDH1, RAD17, ROBO2, SEC11C, SLC25A11, TDG, TGM5, TWIST1, VRK1

Column: 41467_2019_9762_MOESM15_ESM.xlsx-Fig1d-Unnamed_81
Caption: Patient clinical data (deidentified) were provided in the Supplementary Data **1**  Source Data
Genes (23): ARHGAP32, ATMIN, CLDN3, CLSTN3, CORIN, DOC2B, DSEL, EPCIP, EVI5, FGFR4, INTS10, LRRC1, LSG1, PCDHGC3, PDCD1, PIGB, RASA1, RPL29, SHC3, TMPO, TNFRSF1B, UPP1, WARS1

Column: 41467_2019_9762_MOESM15_ESM.xlsx-Fig1d-Unnamed_82
Caption: Patient clinical data (deidentified) were provided in the Supplementary Data **1**  Source Data
Genes (23): ALPK2, ATXN7, C2CD2L, CCDC25, COTL1, CRHR2, FOXD1, GAS7, H2AC18, MALT1, MRAP, NCAPD2, NR2C1, NUTM2F, PARL, PCSK1, PDE6D, PPIP5K1, PTTG2, RASGRF2, XRCC3, ZBTB17, ZNF12

Column: 41467_2019_9762_MOESM15_ESM.xlsx-Fig1d-Unnamed_83
Caption: Patient clinical data (deidentified) were provided in the Supplementary Data **1**  Source Data
Genes (24): AIMP2, AQR, CFAP298, CLEC2B, CPLX1, CUX1, DDX43, DIPK1C, DIRAS2, FOXI1, H2AC20, HSP90B1, INTS9, MFN1, MLYCD, PFDN1, RBM7, RPS23, SCARF1, SCN5A, SERPINE2, SLC30A2, TXNL4A, YY1

Column: 41467_2019_9762_MOESM15_ESM.xlsx-Fig1d-Unnamed_84
Caption: Patient clinical data (deidentified) were provided in the Supplementary Data **1**  Source Data
Genes (24): ASPN, CDK13, CSGALNACT1, CYP3A7, FLT4, H2BC21, LPCAT3, LUZP1, MAP3K7CL, MAPRE2, MPZL2, PGGT1B, PLCL1, SCN10A, SECISBP2L, SF3B3, SKP1, SLC26A1, STARD6, TENT5A, TNK1, TXNRD1, YEATS2, ZBTB25

Column: 41467_2019_9762_MOESM15_ESM.xlsx-Fig1d-Unnamed_85
Caption: Patient clinical data (deidentified) were provided in the Supplementary Data **1**  Source Data
Genes (24): ADAT1, ARHGAP11A, CCBE1, CDC50A, CYP3A4, DNAH11, DPF3, FYB1, H4C14, HR, HYOU1, KLRG1, MCCC1, MYH13, NMRK1, PIK3R1, PMS1, POLI, PPARGC1A, PRDM2, SCAF4, SEMA3F, SLC12A2, UBC

Column: 41467_2019_9762_MOESM15_ESM.xlsx-Fig1d-Unnamed_86
Caption: Patient clinical data (deidentified) were provided in the Supplementary Data **1**  Source Data
Genes (24): ADNP2, ATP5MG, BCAR3, CBLN2, CHST5, CYP3A5, GABRA1, GPR68, JAM2, LAPTM5, LCMT2, LIAS, LMBRD1, LRRC23, NOL8, PBK, PITX1, PLAAT1, PPP1R7, SLC22A4, SMARCC1, TAX1BP1, TNFSF13, UBE2N

Column: 41467_2019_9762_MOESM15_ESM.xlsx-Fig1d-Unnamed_87
Caption: Patient clinical data (deidentified) were provided in the Supplementary Data **1**  Source Data
Genes (23): ADAMTS8, ARID1A, C18orf54, C9orf40, COG4, CYP51A1, EMG1, EVA1C, GABRA6, KCNQ5, LIMCH1, MRPL47, PSMD1, SKAP2, SLC12A6, SLC22A5, STAC, TCL1A, TNFSF12, TRAPPC8, TTF2, UNG, ZNF395

Column: 41467_2019_9762_MOESM15_ESM.xlsx-Fig1d-Unnamed_88
Caption: Patient clinical data (deidentified) were provided in the Supplementary Data **1**  Source Data
Genes (23): BCL2L10, BIN3, CPNE7, DGKB, FASTKD4, FBXO15, GABRB2, GPR65, ITGA10, NEK4, P3H3, PHLPP1, POU4F3, PTH2R, RARS2, RFK, SAMSN1, SENP2, SMN1, TBC1D1, TM4SF5, TREH, ZNF10

Column: 41467_2019_9762_MOESM15_ESM.xlsx-Fig1d-Unnamed_89
Caption: Patient clinical data (deidentified) were provided in the Supplementary Data **1**  Source Data
Genes (24): AKAP3, CDC14A, CEP164, DDC, GABRG2, GNB4, KIF27, MRPS6, NEDD4L, NR0B2, NUMB, PPIC, PTMA, RASGRP1, SEL1L3, SKA1, SMIM8, SMN2, STK17A, TCTA, TEX15, USP6, VPS4A, ZNF26

Column: 41467_2019_9762_MOESM15_ESM.xlsx-Fig1d-Unnamed_90
Caption: Patient clinical data (deidentified) were provided in the Supplementary Data **1**  Source Data
Genes (23): ADAM21, BARX1, CFAP53, CRIPTO, CYTH3, FCN3, GABRP, GSDME, IGSF9B, IL17C, LYRM2, MTUS1, PDS5A, PPP2CA, PTPRN, RABEP1, RAD51AP1, RTCA, RTP4, SERF2, SNX2, WDR7, ZNF84

Column: 41467_2019_9762_MOESM15_ESM.xlsx-Fig1d-Unnamed_91
Caption: Patient clinical data (deidentified) were provided in the Supplementary Data **1**  Source Data
Genes (21): ADAM20, AKR7A2, CCAR2, CREB5, DLD, DOK6, EXPH5, GDF9, GNB5, KCNAB3, MAGEF1, MAN2B2, NAA35, NOB1, PEX11B, PIGN, PURA, SNX14, SRP19, TGM4, ZNF140

Column: 41467_2019_9762_MOESM15_ESM.xlsx-Fig1d-Unnamed_92
Caption: Patient clinical data (deidentified) were provided in the Supplementary Data **1**  Source Data
Genes (22): ALDH4A1, ALX1, ANKRD11, ARPP19, AURKB, DLX5, FAM135A, FBXL5, GDNF, NFE2L3, PHLDB1, RAD17, RNF152, RPE, SH2D4A, SLC16A4, SLC28A3, SLC39A6, TAF9, TGFBR2, TSPAN9, ZMAT3

Column: 41467_2019_9762_MOESM15_ESM.xlsx-Fig1d-Unnamed_93
Caption: Patient clinical data (deidentified) were provided in the Supplementary Data **1**  Source Data
Genes (23): ATP13A3, BAGE5, CD101, CDK2AP1, DLK1, DLX6, EIF4G3, GFRA3, GLP2R, KIAA1586, NSG1, OSGIN1, PDLIM2, PHF14, POLR1E, RASA1, RPL37A, RTTN, SIK2, SLC27A2, STRAP, TBCA, THRB

Column: 41467_2019_9762_MOESM15_ESM.xlsx-Fig1d-Unnamed_94
Caption: Patient clinical data (deidentified) were provided in the Supplementary Data **1**  Source Data
Genes (24): ARHGAP29, BAGE4, BRAP, CCNK, DYNAP, DYNC1I1, EBF2, FAM184B, GHR, GPR176, HDAC9, IPPK, NCAPD3, NIP7, NTN1, PER3, PRR4, RASGRF2, RRAGD, SAG, TBL1XR1, TCF7, TKT, ZNF521

Column: 41467_2019_9762_MOESM15_ESM.xlsx-Fig1d-Unnamed_95
Caption: Patient clinical data (deidentified) were provided in the Supplementary Data **1**  Source Data
Genes (23): ARHGEF12, BAGE3, BOD1L2, CCL20, DCAF5, DPP6, FHIP2B, GINS2, GLRA1, GPR78, MAP3K6, MAP6D1, NR2F1, PHB2, PRDM13, RAPGEF5, RPS23, SEC22B, STX8, TMF1, TPGS2, ULK1, WNK2

Column: 41467_2019_9762_MOESM15_ESM.xlsx-Fig1d-Unnamed_96
Caption: Patient clinical data (deidentified) were provided in the Supplementary Data **1**  Source Data
Genes (23): ALKBH1, BACH2, CHD1L, CLEC3B, DHRS3, DUSP26, EEA1, GLRX, KLRK1, OIP5, PIGZ, PTGR3, RPH3AL, SCRN1, SECISBP2, SETBP1, SIK3, SKP1, SLC26A3, SLC4A3, THBS4, TRAPPC2L, ZCCHC4

Column: 41467_2019_9762_MOESM15_ESM.xlsx-Fig1d-Unnamed_97
Caption: Patient clinical data (deidentified) were provided in the Supplementary Data **1**  Source Data
Genes (23): ANAPC4, B3GNT5, BAHD1, DCAF10, EGFR, EIF2B2, ELOVL5, FXR2, GABARAPL1, GM2A, HMBOX1, KCNG2, PAXBP1, PDE4DIP, RASAL1, SLC11A1, SLC12A2, SMIM21, TNNC1, UBE2B, VAMP3, VSIG2, WWOX

Column: 41467_2019_9762_MOESM15_ESM.xlsx-Fig1d-Unnamed_98
Caption: Patient clinical data (deidentified) were provided in the Supplementary Data **1**  Source Data
Genes (22): BACE1, BCO1, CABYR, DRC9, ELMO1, ELN, FAN1, GRK6, IFFO1, LAP3, LRIG2, MPDU1, MTA1, PPFIA2, RNF122, SLC22A4, SMAP1, SP100, THEMIS2, TOP2B, TUT7, VDAC1

Column: 41467_2019_9762_MOESM15_ESM.xlsx-Fig1d-Unnamed_99
Caption: Patient clinical data (deidentified) were provided in the Supplementary Data **1**  Source Data
Genes (22): ATP13A4, CEP152, CNTNAP3, CYYR1, EN2, GPX3, H6PD, HMSD, KLHL5, MAPKAPK5, NECAP1, NUDT18, PLPPR4, PNMA1, SLC22A5, SPAG7, SPP2, TERF2IP, TRIL, TRIM29, UBA7, XRCC4

Column: 41467_2019_9762_MOESM15_ESM.xlsx-Fig1d-Unnamed_100
Caption: Patient clinical data (deidentified) were provided in the Supplementary Data **1**  Source Data
Genes (22): ACAP1, ARL4A, CADM1, CLEC4E, CROCC, DENR, DOCK5, EPHA1, FYTTD1, GRIA1, MAPKBP1, NECAB2, OGFRL1, OLIG1, RMI1, RPS6KA5, SEPSECS, SMN1, ST8SIA4, STAT1, SV2A, UBP1

Column: 41467_2019_9762_MOESM15_ESM.xlsx-Fig1d-Unnamed_101
Caption: Patient clinical data (deidentified) were provided in the Supplementary Data **1**  Source Data
Genes (20): EPHB4, GALNT8, GOLGA8A, KIAA0753, KLF3, KLHDC4, MANEA, NR3C1, OASL, POU2F3, RAMP3, RBM8A, REEP5, SALL3, SMN2, STAT4, TRIP11, TRPM3, USP4, ZBTB40

Column: 41467_2019_9762_MOESM15_ESM.xlsx-Fig1d-Unnamed_102
Caption: Patient clinical data (deidentified) were provided in the Supplementary Data **1**  Source Data
Genes (23): CDH20, CPLX4, DYNLL1, EPHB6, GKAP1, GPR162, GRM6, HINFP, HYDIN, IKZF1, KRTAP13-1, LRCH3, MFN2, NRXN3, RTF1, SERF1A, SGSM2, SNX2, STX18, TNP1, TSPAN2, UQCRC1, ZNF703

Column: 41467_2019_9762_MOESM15_ESM.xlsx-Fig1d-Unnamed_103
Caption: Patient clinical data (deidentified) were provided in the Supplementary Data **1**  Source Data
Genes (24): AKAP5, ATP9B, BCAS2, CDH19, CEP19, CLEC10A, CLEC2D, CYFIP1, DEF8, ENC1, EPO, FGFRL1, GTF2H2, ISCA1, KHDC1, NOD1, PTPRU, REXO2, SPOCK1, SRSF9, TCP10L, TNS1, TTI2, VIPR1

Column: 41467_2019_9762_MOESM15_ESM.xlsx-Fig1d-Unnamed_104
Caption: Patient clinical data (deidentified) were provided in the Supplementary Data **1**  Source Data
Genes (22): AP3B1, CELA3A, CHODL, CHTF8, COPS7A, CYTL1, ERV3-1, GALNT4, GPNMB, GPR63, GZMA, LMLN, MGA, MYBBP1A, REEP4, SPTLC2, SRP19, TIMM21, TUBA4A, WARS2, WNT5A, ZNF484

Column: 41467_2019_9762_MOESM15_ESM.xlsx-Fig1d-Unnamed_105
Caption: Patient clinical data (deidentified) were provided in the Supplementary Data **1**  Source Data
Genes (22): AGR2, BAG5, CEP78, CEPT1, COL21A1, CRADD, DMXL2, ETV1, GZMK, KLHL6, OR8B8, PDLIM4, PRPF8, SH3TC1, ST8SIA5, STMN4, SUMO1, TAF7, TAS2R9, TXNL4B, WASF2, ZNF35

Column: 41467_2019_9762_MOESM15_ESM.xlsx-Fig1d-Unnamed_106
Caption: Patient clinical data (deidentified) were provided in the Supplementary Data **1**  Source Data
Genes (23): ANGPTL7, ATP5MJ, BANP, EVX1, HARS1, HRK, IFRD2, IGF2BP3, KIF1C, LIPI, MAK16, OR8G1, PIAS3, PLPP1, RBM47, RMC1, SPACA1, TAF9, TAS2R8, VIL1, VPS39, VWA5B2, ZCCHC7

Column: 41467_2019_9762_MOESM15_ESM.xlsx-Fig1d-Unnamed_107
Caption: Patient clinical data (deidentified) were provided in the Supplementary Data **1**  Source Data
Genes (21): ANKRD20A1, CDC42BPB, ENTREP2, EZH2, GABARAP, HEXB, HNRNPR, MAPKAPK3, PDE8B, PDPR, PIGG, POFUT3, RAX, SH3BGRL2, TAS2R7, TBCA, TIMM8B, TMEM41A, VAV3, WNT6, YKT6

Column: 41467_2019_9762_MOESM15_ESM.xlsx-Fig1d-Unnamed_108
Caption: Patient clinical data (deidentified) were provided in the Supplementary Data **1**  Source Data
Genes (23): AP4E1, CHMP7, CXXC1, DCAF16, FLNC, HINT1, HSBP1L1, LAMTOR5, LIN7A, MCHR2, NLRP1, OR8B2, P4HA2, PPP1R17, QNG1, RFWD3, SEMA3B, SRRM1, TAS2R13, TCF7, TCL1B, TMEM44, XRCC5

Column: 41467_2019_9762_MOESM15_ESM.xlsx-Fig1d-Unnamed_109
Caption: Patient clinical data (deidentified) were provided in the Supplementary Data **1**  Source Data
Genes (21): ACAD8, ARHGEF15, CAMK2N2, CARD19, CCNDBP1, CNKSR1, DDX19A, FAXC, HK3, HSPB3, KDELR2, NR2F1, OCIAD1, POLR3C, RGS6, SLMAP, SOCS2, ST8SIA3, TAS2R10, VPS37A, ZNF142

Column: 41467_2019_9762_MOESM15_ESM.xlsx-Fig1d-Unnamed_110
Caption: Patient clinical data (deidentified) were provided in the Supplementary Data **1**  Source Data
Genes (22): ATG12, B3GAT1, C18orf63, COMMD8, EID1, FZD5, GJA10, HCAR3, HMGCR, IER3IP1, MANF, NIPSNAP2, NKX2-6, RAP1GAP2, SUSD6, TAS2R14, TGFBI, TM4SF19, TXNIP, UBE4B, ZNF821, ZPBP

Column: 41467_2019_9762_MOESM15_ESM.xlsx-Fig1d-Unnamed_111
Caption: Patient clinical data (deidentified) were provided in the Supplementary Data **1**  Source Data
Genes (22): ACOX2, AP4B1, CAMTA2, CLEC4A, DCPS, ELOA2, GBX1, HIP1R, HMGCS1, KRTAP15-1, MAD2L2, NPAP1, NREP, NUP42, RPL39L, SCG2, SLC71A2, THBS4, TMEM33, UNC5D, USP45, ZDHHC7

Column: 41467_2019_9762_MOESM15_ESM.xlsx-Fig1d-Unnamed_112
Caption: Patient clinical data (deidentified) were provided in the Supplementary Data **1**  Source Data
Genes (20): AOPEP, AREL1, BAP1, DNAJC19, FZD7, GCK, HEBP1, HIBADH, HMMR, HYPK, KDM6B, LGI2, MEX3C, PDPN, PEBP4, PHTF1, RASSF9, UBE2B, VAC14, ZBTB44

Column: 41467_2019_9762_MOESM15_ESM.xlsx-Fig1d-Unnamed_113
Caption: Patient clinical data (deidentified) were provided in the Supplementary Data **1**  Source Data
Genes (22): AHCYL1, CAVIN2, CDCA2, CMTR2, DERA, EOMES, FAM131A, FGD3, GHRHR, GMEB1, HNRNPAB, HOMER1, INMT, PGM2, PIWIL1, RNF138, TECPR2, THYN1, TMEM87A, UBE2D2, UBE3D, ZZEF1

Column: 41467_2019_9762_MOESM15_ESM.xlsx-Fig1d-Unnamed_114
Caption: Patient clinical data (deidentified) were provided in the Supplementary Data **1**  Source Data
Genes (21): CABP1, CENPN, CUL3, DDX25, ESCO2, GLI3, GOLGA5, HNRNPH1, HYAL3, ING4, MLIP, NUDC, PGCKA1, POU6F2, RPAP1, SCAMP1, SLC25A51, TMX3, VDAC1, WDR3, ZDHHC19

Column: 41467_2019_9762_MOESM15_ESM.xlsx-Fig1d-Unnamed_115
Caption: Patient clinical data (deidentified) were provided in the Supplementary Data **1**  Source Data
Genes (21): CARTPT, CGGBP1, CMC2, DDX47, DGKD, DYM, FBXO16, FKBP9, GNA12, HRH2, LRRC15, MAN1A2, MASP2, MED6, MRAP2, NCOR2, NTM, PABIR1, SMG6, TBC1D19, WNT8A

Column: 41467_2019_9762_MOESM15_ESM.xlsx-Fig1d-Unnamed_116
Caption: Patient clinical data (deidentified) were provided in the Supplementary Data **1**  Source Data
Genes (22): ADAM30, CADPS, CBX3, CDON, FAM43A, GNAI1, GPHN, HSD17B4, JPH3, KCNU1, MRPL51, PI4K2B, PYGO1, RWDD2A, SNCAIP, SRSF10, STK16, TMC1, WSCD1, WSCD2, XRCC4, ZCCHC2

Column: 41467_2019_9762_MOESM15_ESM.xlsx-Fig1d-Unnamed_117
Caption: Patient clinical data (deidentified) were provided in the Supplementary Data **1**  Source Data
Genes (23): BLOC1S4, BLOC1S6, CARNMT1, CD160, CLEC1B, CTDNEP1, GNB2, HECW1, HSPA4, HYAL2, KLF7, KLHL32, KRTAP13-4, R3HCC1, RNF125, SART3, SIDT2, SKIC3, ST8SIA4, TMEM207, UTS2, VAT1L, VTI1B

Column: 41467_2019_9762_MOESM15_ESM.xlsx-Fig1d-Unnamed_118
Caption: Patient clinical data (deidentified) were provided in the Supplementary Data **1**  Source Data
Genes (23): ADAM23, AVL9, C9orf57, CGAS, CLEC1A, DDX20, FBLN5, GNG11, GREM1, HSPA9, KNTC1, LGI3, MEAK7, MOCOS, PIK3R5, POTED, RCAN3, REEP5, RTP1, STK32B, SUCLG2, TRAPPC4, ZFYVE16

Column: 41467_2019_9762_MOESM15_ESM.xlsx-Fig1d-Unnamed_119
Caption: Patient clinical data (deidentified) were provided in the Supplementary Data **1**  Source Data
Genes (21): BATF, C1RL, C9orf85, CHRNA9, ELP5, FOXB1, GNGT1, HESX1, KRTAP7-1, MLEC, MTF2, NACAD, NDST1, NRP2, PJA2, RIPPLY2, RPRD1A, SERF1A, SPA17, TTC14, WFDC1

Column: 41467_2019_9762_MOESM15_ESM.xlsx-Fig1d-Unnamed_120
Caption: Patient clinical data (deidentified) were provided in the Supplementary Data **1**  Source Data
Genes (21): BSN, CFAP95, CFLAR, DDX46, FXYD6, GIT2, GPR22, HTR1A, IRAK1BP1, KLRF1, KRTAP8-1, LYAR, MB21D2, NME5, NTNG1, PDF, RPUSD2, SHPK, SIVA1, SNX13, ZNF532

Column: 41467_2019_9762_MOESM15_ESM.xlsx-Fig1d-Unnamed_121
Caption: Patient clinical data (deidentified) were provided in the Supplementary Data **1**  Source Data
Genes (23): AIPL1, B3GAT2, COBL, EDIL3, ELP2, ENC1, GPER1, HTR4, KRTAP11-1, LIMD1, MICU3, MTHFSD, N4BP2, NPC2, NUAK1, PADI2, PER2, PTPDC1, SIAE, TUBGCP4, WBP11, WDR47, XXYLT1

Column: 41467_2019_9762_MOESM15_ESM.xlsx-Fig1d-Unnamed_122
Caption: Patient clinical data (deidentified) were provided in the Supplementary Data **1**  Source Data
Genes (21): AHSA1, AP3B1, C11orf71, CCDC50, CCRL2, CDK5R2, CERT1, CLCC1, DBNDD1, DPY19L1, GPR37, IK, IMPACT, KRTAP19-1, LYPLA2, PLEKHA5, RBM19, RNF167, SCG3, SDHAF4, SLC2A9

Column: 41467_2019_9762_MOESM15_ESM.xlsx-Fig1d-Unnamed_123
Caption: Patient clinical data (deidentified) were provided in the Supplementary Data **1**  Source Data
Genes (23): ATP10D, CD109, CNOT9, CYP46A1, ELAC1, FA2H, GRB10, IL3, KRTAP13-2, MANSC1, MATCAP2, PARK7, PDLIM4, PYDC2, RAD50, RNF10, ROBO4, SCARA5, SENP3, SLC35A3, TMOD3, TRPM6, UBA3

Column: 41467_2019_9762_MOESM15_ESM.xlsx-Fig1d-Unnamed_124
Caption: Patient clinical data (deidentified) were provided in the Supplementary Data **1**  Source Data
Genes (21): CTRC, GRM3, IL4, KRTAP13-3, LHFPL2, LRRFIP1, NBPF14, NR1H4, NUDCD3, NWD2, OR1A2, PAPOLA, PDE8B, PM20D2, RNF38, RPL14, SLC35F2, TAPBPL, TMEM231, TMOD2, ZNF407

Column: 41467_2019_9762_MOESM15_ESM.xlsx-Fig1d-Unnamed_125
Caption: Patient clinical data (deidentified) were provided in the Supplementary Data **1**  Source Data
Genes (21): ACOT2, CNDP2, CWC27, DNAJC8, EHD4, EIF4EBP3, GRM8, IL5, KRTAP23-1, MAGOHB, NXNL2, RAB39A, RNF168, RWDD3, SEC22C, SEC61G, SH2B3, SRSF12, STK17B, TANGO6, TBC1D14

Column: 41467_2019_9762_MOESM15_ESM.xlsx-Fig1d-Unnamed_126
Caption: Patient clinical data (deidentified) were provided in the Supplementary Data **1**  Source Data
Genes (23): ARPC3, BTG4, CCNO, CELF4, CLSTN1, DUOX2, FAM90A1, GPR55, GTF2I, HTR3C, IL6ST, KHDC3L, KRTAP6-1, LSM5, NUGGC, PCDHGB4, PELP1, PTPN22, RASEF, RRP9, SORCS2, TMED10, WDR59

Column: 41467_2019_9762_MOESM15_ESM.xlsx-Fig1d-Unnamed_127
Caption: Patient clinical data (deidentified) were provided in the Supplementary Data **1**  Source Data
Genes (21): AKR7A3, C8orf58, CC2D2A, CDC23, CFAP206, IL7R, KLHL36, KRTAP6-2, LIPH, LRRFIP2, MIB1, MYEF2, NSA2, NXPE4, PHGDH, PLEKHG6, PLXNC1, PTPN21, RANGRF, SUMF2, TRIP12

Column: 41467_2019_9762_MOESM15_ESM.xlsx-Fig1d-Unnamed_128
Caption: Patient clinical data (deidentified) were provided in the Supplementary Data **1**  Source Data
Genes (21): ERG28, FBXO31, FST, GTF3C3, GUSB, HDAC3, HTR3D, IL9, KIAA1328, KRTAP6-3, MAGI1, MPHOSPH9, NDUFAF1, PRSS35, SLAIN2, SOSTDC1, SPEN, STYK1, TIMM22, TRMT10B, TTC12

Column: 41467_2019_9762_MOESM15_ESM.xlsx-Fig1d-Unnamed_129
Caption: Patient clinical data (deidentified) were provided in the Supplementary Data **1**  Source Data
Genes (22): CACNA2D2, CAMKK2, CHIA, CYB5B, ECEL1, GPRC5D, HGF, IL12B, KBTBD2, KDM1A, KLHL14, KRTAP19-2, LCA5, MBOAT4, NKAPD1, P4HA2, POLR3G, RSL24D1, SLC51A, STIM2, TAX1BP3, VASH1

Column: 41467_2019_9762_MOESM15_ESM.xlsx-Fig1d-Unnamed_130
Caption: Patient clinical data (deidentified) were provided in the Supplementary Data **1**  Source Data
Genes (22): ATF7IP, ATG12, CMIP, EIF4E2, ELMOD1, FAM120AOS, FBXO45, HIP1, IL13, KHDRBS2, KRTAP19-3, MINK1, NUSAP1, OSBPL3, PLK2, RELCH, RNF115, SLC22A14, UVSSA, WDTC1, ZBTB1, ZNF268

Column: 41467_2019_9762_MOESM15_ESM.xlsx-Fig1d-Unnamed_131
Caption: Patient clinical data (deidentified) were provided in the Supplementary Data **1**  Source Data
Genes (21): C6orf163, CDT1, EMC1, EMC4, EPG5, FOXRED1, GEMIN4, GPSM2, H2AJ, IQGAP2, IRF1, KRTAP19-4, MNX1, MUC20, NREP, SLC22A13, SNW1, TRAFD1, TTLL4, WDR19, WIPI2

Column: 41467_2019_9762_MOESM15_ESM.xlsx-Fig1d-Unnamed_132
Caption: Patient clinical data (deidentified) were provided in the Supplementary Data **1**  Source Data
Genes (21): BEND6, BZW1, FOXJ2, HNRNPA2B1, HRH4, ISL1, KIF1B, KRTAP19-5, MAP1LC3B, MED31, PCNX1, SCN3B, SEC24A, SENP5, SLC25A24, SLC4A7, SPTBN5, TMED2, VPS41, ZFYVE28, ZNF782

Column: 41467_2019_9762_MOESM15_ESM.xlsx-Fig1d-Unnamed_133
Caption: Patient clinical data (deidentified) were provided in the Supplementary Data **1**  Source Data
Genes (20): CTAGE1, CTDSPL2, DCAF1, DERL2, DNTTIP2, ERP29, GBA3, HDAC4, HOMER1, HOXA1, ITFG2, ITGA1, KRTAP19-6, PLEKHM2, PMFBP1, SACK1B, SMN1, TSPAN13, TTLL5, VPS11

Column: 41467_2019_9762_MOESM15_ESM.xlsx-Fig1d-Unnamed_134
Caption: Patient clinical data (deidentified) were provided in the Supplementary Data **1**  Source Data
Genes (19): AFAP1, CKAP4, DYNLRB2, EIF2AK1, FARP2, GAREM1, GLOD4, HOXA2, IP6K1, ITGA2, KLF13, KRTAP19-7, LMO3, MMS22L, MYOT, OTUD3, RCOR1, TEX12, TMED5

Column: 41467_2019_9762_MOESM15_ESM.xlsx-Fig1d-Unnamed_135
Caption: Patient clinical data (deidentified) were provided in the Supplementary Data **1**  Source Data
Genes (22): BBS9, BOLA1, CCDC102B, CRTAM, DPPA5, DUOX1, EPM2AIP1, ESM1, FARSB, GCN1, GUF1, HOXA3, HSDL1, ITK, KAZN, KRTAP20-1, NAALADL2, PRMT8, PRUNE2, SCAMP1, SYNE2, YBX2

Column: 41467_2019_9762_MOESM15_ESM.xlsx-Fig1d-Unnamed_136
Caption: Patient clinical data (deidentified) were provided in the Supplementary Data **1**  Source Data
Genes (22): ABCB6, ANKFY1, CAMTA1, CRISPLD2, DYNLT2B, EYS, HAO2, HOXA4, KCNMB1, KIF3A, KRTAP20-2, MAGEL2, METAP2, NCAPG, NRG2, PACS2, PARP11, POLM, PSMD6, RBFA, TMEM252, TMPRSS4

Column: 41467_2019_9762_MOESM15_ESM.xlsx-Fig1d-Unnamed_137
Caption: Patient clinical data (deidentified) were provided in the Supplementary Data **1**  Source Data
Genes (21): ACP6, ADAMTS6, ANGEL1, ANO2, ARPC2, BZW2, COG8, CXCL14, DLL4, DNAJC16, GREB1L, HOXA5, IFT46, INPP5K, KCNN2, KRTAP21-1, SDS, SMCO1, TNIP2, TRANK1, ZNF169

Column: 41467_2019_9762_MOESM15_ESM.xlsx-Fig1d-Unnamed_138
Caption: Patient clinical data (deidentified) were provided in the Supplementary Data **1**  Source Data
Genes (21): ARL4C, DBNL, DLEC1, FERRY3, GJB7, GLIPR1, HAUS3, HOXA6, INO80, KIF2A, KRTAP21-2, MACROH2A1, PIMREG, PPP1R13B, PRDM10, PRXL2C, RHOBTB3, SLC66A2, SNX7, SPIRE2, UBR4

Column: 41467_2019_9762_MOESM15_ESM.xlsx-Fig1d-Unnamed_139
Caption: Patient clinical data (deidentified) were provided in the Supplementary Data **1**  Source Data
Genes (19): ABI2, ATP13A2, DICER1, DSCAML1, ELL2, EXOG, FHOD3, GPHRB, HOXA7, KRTAP22-1, MINDY2, NPC1L1, RAB35, TIGAR, TNPO1, UTS2B, XAF1, ZNF367, ZNF469

Column: 41467_2019_9762_MOESM15_ESM.xlsx-Fig1d-Unnamed_140
Caption: Patient clinical data (deidentified) were provided in the Supplementary Data **1**  Source Data
Genes (22): BORCS6, CCDC68, GRAMD1B, HOXA9, HTR3E, KHDC1, KRTAP20-3, LCP2, LPAR5, NSUN7, RAMP1, RNF111, RNF14, SNRNP35, SNX10, SUSD3, SV2C, TARDBP, TRIM33, UTP4, XYLB, ZFYVE26

Column: 41467_2019_9762_MOESM15_ESM.xlsx-Fig1d-Unnamed_141
Caption: Patient clinical data (deidentified) were provided in the Supplementary Data **1**  Source Data
Genes (20): AICDA, ARHGAP20, ASXL3, C3orf70, CARTPT, CELA3B, DPH5, FSTL4, GFRAL, HOXA10, KERA, LECT2, OXSR1, SLC52A1, SPEG, TRA2A, TTC9, ZNF280D, ZNG1E, ZNRF1

Column: 41467_2019_9762_MOESM15_ESM.xlsx-Fig1d-Unnamed_142
Caption: Patient clinical data (deidentified) were provided in the Supplementary Data **1**  Source Data
Genes (21): ANKRD18A, CNTNAP4, FLRT2, GPR88, HOXA11, KLHL31, KRR1, LANCL1, LIFR, MRPS27, NETO1, NXPH1, PADI4, PDCD6IP, RIMKLB, SNCAIP, TMEM156, TPRG1, TRPM7, USP28, WRAP53

Column: 41467_2019_9762_MOESM15_ESM.xlsx-Fig1d-Unnamed_143
Caption: Patient clinical data (deidentified) were provided in the Supplementary Data **1**  Source Data
Genes (20): CCDC39, CHCHD2, CWH43, FAM234B, HOXA13, KATNAL2, LMNB1, MAMDC2, MARVELD3, MRM3, NMUR1, OOEP, PARP3, PKNOX2, PLEKHG3, PRDM4, SKIC3, TMEM50A, TRMT13, VPS13C

Column: 41467_2019_9762_MOESM15_ESM.xlsx-Fig1d-Unnamed_144
Caption: Patient clinical data (deidentified) were provided in the Supplementary Data **1**  Source Data
Genes (18): CHST9, CIT, CLEC7A, FRMD3, GRPEL1, LNPEP, MTSS2, NT5C3A, PCDHGA8, PPIP5K2, PPP1R14D, RSBN1, SIPA1L1, STK25, STX12, TP53AIP1, VPS53, ZNF197

Column: 41467_2019_9762_MOESM15_ESM.xlsx-Fig1d-Unnamed_145
Caption: Patient clinical data (deidentified) were provided in the Supplementary Data **1**  Source Data
Genes (18): ABCG4, ACSL6, AGFG2, BCL2L14, C18orf21, CLIC4, COPS8, DCAF4, GDAP2, LOX, MED28, MTMR10, NCBP3, NME8, PCDHA9, PWP1, RBM6, S1PR3

Column: 41467_2019_9762_MOESM15_ESM.xlsx-Fig1d-Unnamed_146
Caption: Patient clinical data (deidentified) were provided in the Supplementary Data **1**  Source Data
Genes (20): CAPN10, FICD, HSPB1, JADE2, KCNIP4, KIF26A, KRTAP26-1, LTC4S, MRO, MRPS17, RBM5, RERGL, ROBO3, SPATA31E1, SYF2, TENT5C, TSR1, ZFYVE16, ZNF276, ZNF770

Column: 41467_2019_9762_MOESM15_ESM.xlsx-Fig1d-Unnamed_147
Caption: Patient clinical data (deidentified) were provided in the Supplementary Data **1**  Source Data
Genes (18): CD180, CFAP68, DHX33, HDHD2, HTR5A, KCNG4, LYSET, MATR3, NME6, NUDT4, PALMD, PLBD1, PPWD1, RTP2, SP140, SZRD1, TLR10, UBE2D4

Column: 41467_2019_9762_MOESM15_ESM.xlsx-Fig1d-Unnamed_148
Caption: Patient clinical data (deidentified) were provided in the Supplementary Data **1**  Source Data
Genes (19): ADPRM, CCZ1, CTDSPL, DELE1, FGFBP2, FNBP1L, FZD10, HAUS2, HUS1, IKZF2, LDLRAP1, NANOG, OSTN, OTP, PLEK2, RNF26, SDR42E1, SMAD5, ZNF397
